Paper: PMC3694636
Gene lists read by software from the paper's tables and supplementary files (Rummagene). Names were converted to human gene symbols, whatever the organism studied; row order is not kept.

Column: btt229.nxml--Parent
Caption: of breast cancer to get some insight into the regulatory differences between the subtypes (**Table 2**)  Regulatory links with adjusted P < 0.05 in either Basal (N = 92) or Luminal A (N = 218) breast cancer tumors, and the highest rank differences in G-scores per parentHK1RRM1PPP3CAWASF1TP73HSP90B1AChR (family)CDKN2CSERPINB5LEF1
Genes (7): FOXM1, PDX1, KLF4, HNF1A, FOXA1, ONECUT1, GATA1

Column: btt229.nxml--Child
Genes (9): SERPINB5, WASF1, HK1, HSP90B1, CDKN2C, TP73, RRM1, LEF1, PPP3CA
